Source: Rummagene, which extracts columns of genes from supplementary tables. Genes are given as human symbols even where the study used another organism, and not in the table's order.

Genes (10): PER1 RORA PRKAG2 CRY2 BMAL1 NR1D1 BHLHE40 RBX1 PER2 NPAS2
Column: v1.xml-Table_1-Gene

Paper: PMC5438901
